Paper: PMC7905883
Gene lists read by software from the paper's tables and supplementary files (Rummagene). Names were converted to human gene symbols, whatever the organism studied; row order is not kept.

Column: 12967_2021_2751_MOESM2_ESM.xlsx-Table_S5_DM-Unnamed_11
Caption: Clinical characteristics of the 4**2**  Additional file 2: Table S4. Original GWAS results from discovery for association with CVD in HTN. Table S5. Original GWAS results from discovery for association with CVD in DM. Table S6. Original GWAS results from discovery for association with CVD in DL
Genes (52): ADAMTS3 ADAP2 ALDH5A1 ASTN2 AUTS2 CELF2 CHLSN CHORDC1 CRAMP1 CRLF3 CRTAC1 CYP4F3 DPP6 DSCAM ECT2L EIF4A2 EPG5 FGD6 FOXP4 GDA GDI2 GLTP GNAZ HECA KCNMA1 LINGO2 MAPK8IP3 MARCHF1 NCAM2 NPTX1 NSF PCDH7 PIK3C2G PPP2R5E PTPRJ PTPRT REPS1 RNF213 RPTOR SIGLEC15 SLC14A2 SLC36A2 SORBS2 SOX5 SRRM4 TASOR2 TMEM74 TRPM7 USP36 VIPR2 XKR9 ZNHIT6
